Paper: PMC10245841
Source: Rummagene, which extracts columns of genes from supplementary tables. Genes are given as human symbols even where the study used another organism, and not in the table's order.

Column: media-15.xlsx-supplementaryfile_fig3d_txt-gene
Caption: target of interferon signaling, known as IFN-stimulated response elements (ISRE; log2(OR) [95% CI] = 3.**15**  Supplementary File 15. Table of enrichment results of transcription factor binding motifs for regulatory windows specific to the Dex treatment (<1% FDR in Dex and >10% FDR in baseline and IFNA)
Genes (848): AACS, ABCG1, ABHD12, ABLIM3, ABTB2, ACACB, ACOT7, ACOT9, ACSF3, ACSL1, ACSL3, ACYP2, ADA2, ADAMTS14, ADARB1, ADD2, ADGRD1, ADGRE1, AGPAT3, AGPAT4, AGTRAP, AHI1, AIG1, AK6, AKNA, AKT1, AKTIP, ALDH7A1, ALOX5, AMN1, AMPD3, ANKMY1, ANKRD10, ANKRD27, ANKRD9, ANLN, AP4E1, APOBEC3C, APOL6, ARG2, ARHGAP15, ARHGAP22, ARHGAP26, ARHGAP27, ARHGEF2, ARHGEF3, ARHGEF6, ARHGEF7, ARID1B, ARL4A, ARL4C, ARL8B, ARNT2, ARRB1, ARRDC4, ASH2L, ASNS, ATF6, ATF7IP, ATP10A, ATP11A, ATP13A3, ATP23, ATP2A3, AXL, AZI2, AZU1, BAIAP2, BAK1, BATF2, BATF3, BAZ2B, BCAT1, BCL11A, BCL2, BCL2L14, BCOR, BDH1, BEST1, BMF, BNC2, BOD1, BOD1L1, BRD1, BRD4, BST2, C11orf24, C12orf76, C17orf67, C3orf18, C5AR2, C6orf62, CAB39, CACTIN, CACUL1, CADM1, CAMK2D, CAMTA1, CAMTA2, CARD19, CARS1, CASS4, CBFA2T3, CBX4, CCDC57, CCDC91, CCND3, CCNF, CCNL1, CCNY, CCZ1, CCZ1B, CD300A, CD300LB, CD33, CD63, CD69, CD7, CD9, CD93, CDC42EP4, CDH23, CDK17, CDK18, CDK4, CDKN2A, CEBPB, CELF2, CELSR1, CEP120, CERS6, CFAP161, CFLAR, CHCHD6, CHD2, CHMP6, CHST15, CHSY1, CIMAP1B, CLCN6, CLEC11A, CLIP2, CMIP, CMTR1, CNIH3, CNP, COBL, COG3, COL23A1, COPZ2, COX4I1, CPEB2, CPEB4, CPM, CR1, CREBBP, CSF1, CSRNP1, CST3, CTNNA1, CTSB, CTSH, CUEDC2, CUL4B, CUX1, CYB5A, CYP1B1, CYP4V2, CYRIB, CYSTM1, CYTH1, CYTH4, DAPK1, DAPK2, DAPK3, DCLRE1C, DCPS, DCSTAMP, DDIT3, DDIT4, DDR1, DDX19B, DDX3X, DDX60, DDX60L, DENND1A, DENND2D, DGKH, DGKZ, DGLUCY, DHCR24, DHRS3, DHX15, DHX58, DHX9, DICER1, DIP2C, DNAAF11, DNAJA1, DNAJA3, DNAJB12, DNMT3A, DOK3, DPYS, DPYSL2, DRAP1, DSC2, DTX2, DTX3L, DUSP22, DUSP5, DYNC1H1, DYRK1B, DYSF, E2F3, ECE1, EED, EEFSEC, EEIG1, EGFL7, EGLN3, EIF2AK2, EIF3F, EIF3H, EIF4G1, EIF5, ELF4, EMP3, ENSA, ENTHD1, ENTPD6, EPB41, EPB41L2, ERAL1, ERCC1, ERGIC1, ERICH1, ESR1, ETS1, ETS2, ETV6, ETV7, EVC, EVL, EXOC2, EXT1, EYA2, EZR, F2RL3, FADS2, FAM117A, FAM234B, FAM53B, FAM78A, FANCA, FAS, FASN, FBXL18, FCGR3A, FCHO1, FDFT1, FDPS, FDXR, FERMT3, FGD2, FHL1, FHL3, FKBP8, FLNB, FMN1, FOXN3, FOXO3, FOXP1, FRG1, FRMD8, FTH1, FXYD6, FYB1, G0S2, GAB2, GARS1, GAS7, GCFC2, GDF15, GFUS, GHITM, GLCE, GMPR, GNA15, GNG7, GNL3L, GRAMD1B, GSE1, GTPBP2, H1-0, H3-3B, HAPSTR1, HDAC6, HDAC7, HELZ2, HERC5, HERC6, HERPUD1, HHEX, HIP1, HIPK2, HMGCS1, HMOX1, HS1BP3, HSPA9, ID1, ID3, IER3, IER5L, IFFO2, IFI27, IFI35, IFI44L, IFI6, IFIT3, IFITM1, IFITM3, IGSF21, IL16, IL20RB, IL4I1, INSIG1, INTS1, IQGAP2, IQSEC1, IRF2, IRF2BP2, IRF5, IRF7, IRF8, IRS2, ISG15, ISG20, ITPK1, ITPR1, ITPR2, ITPRIP, JADE2, JARID2, KCNN4, KCNQ1, KDM5B, KDM6B, KIAA0753, KIF13A, KIFC3, KIZ, KLF4, KLF5, KLHDC10, KLHDC4, KLHDC7B, KMT5A, KSR1, KTN1, L3MBTL2, LAMP3, LAP3, LAPTM5, LARP1, LATS1, LBH, LDLR, LDLRAD3, LGALS1, LGALS3BP, LHFPL2, LHPP, LITAF, LMO4, LMTK1, LONP1, LPIN1, LRIF1, LRIG2, LRPAP1, LRRC14, LRRC28, LRRC32, LRRC37A3, LRRC8C, LRRK1, LSM3, LY6E, LYL1, MAD1L1, MAD2L1BP, MAEA, MAFG, MAP3K7, MAP4K4, MARCHF3, MAX, MBD5, MBNL2, MBP, MEAK7, MEF2A, MEGF6, METTL9, MEX3C, MGLL, MGRN1, MICAL2, MICALL1, MICALL2, MIDEAS, MIEF2, MIGA2, MIMS2, MITF, MKNK2, MMAB, MNMIP1, MOB2, MOB3A, MPP1, MREG, MRFAP1, MRPL23, MRPL48, MRPS18A, MRPS2, MSC, MSI2, MSMO1, MTAP, MUC1, MVB12A, MX1, MX2, MYH9, MYL12A, MYO10, MYO18A, MYO5A, N4BP1, NADK, NAGK, NAPA, NAV1, NBEAL2, NBPF1, NCEH1, NCOA5, NCSTN, NDRG1, NDUFA8, NDUFAF6, NDUFS2, NDUFV1, NECTIN1, NECTIN2, NEDD9, NEK11, NENF, NET1, NEU3, NEURL3, NFAM1, NFATC1, NFE2L1, NFIL3, NFIX, NFKBIA, NHS, NIBAN1, NIBAN2, NID1, NKIRAS2, NLRP1, NLRP12, NMI, NOD2, NOL4L, NQO2, NR3C1, NT5DC2, NTN1, NUB1, NUDT3, NUP107, NUPR1, NXT1, OAS1, OAS2, OAS3, OASL, OAT, ORAI3, OTUD5, P2RX1, P2RY8, PALS1, PAOX, PARP10, PARP14, PARP9, PCGF5, PCSK6, PCTP, PCYT2, PDCD1, PDE2A, PDGFA, PDK4, PEX14, PFKP, PGBD5, PGS1, PHF11, PHKB, PHLDA2, PIK3C2B, PIK3CD, PIM3, PINX1, PIP5K1C, PLB1, PLCD1, PLCG2, PLEC, PLEK, PLEKHB2, PLEKHM1, PLEKHM3, PLSCR1, PLXNA1, PLXNA2, PLXNC1, PLXND1, PMEPA1, PMPCA, PNKD, PNN, PNPT1, PNRC1, POLR1A, POLR1H, POR, PORCN, POU2F2, PPARA, PPARD, PPARGC1B, PPCDC, PPFIA1, PPM1H, PPP1R12C, PPP1R15A, PPP1R15B, PPP2CA, PPP2R2D, PPP2R5C, PRDM11, PREX1, PRKCD, PRKCE, PRKCH, PRKD2, PRKN, PRMT2IP, PRPF8, PRPS1, PRR5, PRUNE2, PSD3, PSMB8, PSTPIP2, PTDSS2, PTK2B, PTPA, PTPN4, PTPN7, PTPRC, PUDP, PXN, QKI, R3HDM4, RAB11FIP1, RAB1A, RAB7A, RABGAP1L, RALB, RAP1GAP2, RASA3, RASGEF1B, RBCK1, RBM38, RCAN1, RCC2, RCSD1, RDH10, RDH13, RET, REXO1, RFC2, RFX2, RGS10, RHBDD1, RHOG, RHOH, RIGI, RIN3, RLIM, RMI2, RNF187, RNF213, RNF44, RNH1, ROR2, RPL3, RPN1, RRAGC, RSAD2, RTL6, RTN4, RTP4, RUBCNL, RXRA, RYBP, SAFB2, SAMSN1, SARAF, SCD, SCOC, SCRIB, SDF4, SELENOP, SELPLG, SEMA4B, SEMA4C, SEMA7A, SERPINH1, SFMBT2, SGMS1, SH2B3, SH3BP2, SH3GL1, SH3KBP1, SH3PXD2A, SH3PXD2B, SH3RF3, SHFL, SHISA5, SHMT2, SIGLEC1, SIK1, SIMC1, SIPA1L1, SIPA1L2, SKI, SLC12A7, SLC16A3, SLC1A4, SLC1A5, SLC20A2, SLC22A1, SLC22A15, SLC24A4, SLC25A25, SLC25A35, SLC25A37, SLC26A11, SLC28A3, SLC2A1, SLC2A9, SLC30A6, SLC35B4, SLC37A1, SLC38A2, SLC39A10, SLC39A11, SLC3A2, SLC40A1, SLC43A1, SLC45A4, SLC46A3, SLC6A6, SLC7A11, SLC7A5, SLC9A1, SLC9A8, SLCO3A1, SLCO4A1, SLFN12, SMAD3, SMAD7, SMC2, SMNDC1, SMOX, SMPD3, SMYD3, SNAI1, SNAP47, SND1, SNUPN, SNX13, SNX20, SNX25, SNX29, SOCS2, SOCS3, SORT1, SP100, SP4, SPAG9, SPIRE1, SPN, SPTBN1, SPTLC2, SQLE, SQSTM1, SRC, SREBF1, SSBP3, ST3GAL2, STARD4, STARD9, STAT1, STAT3, STAT4, STIMATE-MUSTN1, STING1, STK3, STRIP2, STXBP2, SUFU, SUSD6, SVIL, TAF1, TAGAP, TALDO1, TBC1D14, TBC1D16, TBC1D19, TBC1D22A, TBCD, TBL1X, TCF12, TCF3, TCF7L2, TEC, TESC, TG, TGOLN2, TGS1, THRA, TIAM2, TIMM10, TIMP2, TM4SF19, TMEM127, TMEM165, TMEM187, TMEM273, TMEM50A, TMEM97, TMSB4X, TNFAIP8, TNFRSF1A, TNRC18, TNS3, TOMM22, TOR4A, TP53I3, TPCN1, TRAF2, TRANK1, TRAPPC4, TRIB1, TRIB3, TRIM14, TRIM21, TRIM25, TRIM5, TRIM56, TRIQK, TRMT44, TSC22D3, TSN, TSNARE1, TTC12, TTC7B, TTLL4, TUBA1C, TUBGCP3, UBAC2, UBALD2, UBE2F, UBR3, UBXN11, UBXN7, UCP2, UNC93B1, UROD, USP10, USP12, USP14, USP18, USP3, USP36, VASP, VCPKMT, VPS13D, VPS25, VPS53, VPS9D1, VSIG4, WARS1, WDR13, WDR81, WEE1, XAF1, XRN1, XYLT1, YIF1B, ZBP1, ZBTB7B, ZC3H15, ZC3HAV1, ZDHHC14, ZFAND1, ZFHX3, ZFYVE28, ZMIZ1, ZMYM3, ZMYND8, ZNF184, ZNF251, ZNF263, ZNF267, ZNF366, ZNF385A, ZNF496, ZNF516, ZNF569, ZNF783, ZNF787, ZNF792, ZNF852, ZNF91, ZZEF1
